Paper: PMC11790509
Source: Rummagene, which extracts columns of genes from supplementary tables. Genes are given as human symbols even where the study used another organism, and not in the table's order.

Column: CGE-107-323.nxml-TABLE_1-Genes_OMIM
Genes (6): ATP7B CPT1A DNAH5 MAN2B1 PKHD1 TFR2

Column: CGE-107-323-s002.docx-0-Gene
Genes (125): ABCA4 ABCB11 ABCD4 ACADM ACADSB ACADVL ADA AGPS AGXT AHCY AIRE ALDOB ARG1 ARSA ARSB ASL ASS1 ATM ATP7B BCS1L BTD CAPN3 CBS CFTR CHST6 CLCN1 CLRN1 CNGB3 COL7A1 CPT1A CPT2 CTH CTSD CUL4B CYP17A1 CYP21A2 DLD DMD DNAH5 DYSF ETHE1 F11 F5 F8 F9 FAH FH FMR1 FXN G6PD GAA GALC GALNS GBA1 GBE1 GCDH GLA GLB1 GNMT GNPTAB GNRHR GPR143 GRHPR HADHA HADHB HAL HAX1 HBB HEXB HGD HGSNAT HJV HMGCL HOGA1 IDS IDUA IQSEC2 IVD JAK3 LIPA LMBRD1 MAN2B1 MAT1A MCEE MCOLN1 MEFV MKS1 MLYCD MMADHC MMUT MPL MTMR2 MTRR MVK NAGLU NEB NR2E3 OTC P3H1 PAH PANK2 PEX6 PEX7 PHF8 PKHD1 POLR1C RAX RPGR RS1 SERPINA1 SGCB SGSH SLC25A20 SLC26A4 SLC37A4 SLC4A11 SLC6A19 SMN1 SMPD1 TAT TFR2 TGM1 TH THOC2 TTPA
